Source: Rummagene, which extracts columns of genes from supplementary tables. Genes are given as human symbols even where the study used another organism, and not in the table's order.

Genes (18): AHCY, BHMT, CDK1, CDK2, CDK4, DHFR, DNMT1, GNMT, MAT1A, MCM2, MTHFR, MTRR, PCNA, PTPA, SHMT1, SLC46A1, TCEAL1, TJP1
Column: mmc1.docx-0-Target_genes

Paper: PMC12664085
